Paper: PMC11096380 (part 6 of 6)
Gene lists read by software from the paper's tables and supplementary files (Rummagene). Names were converted to human gene symbols, whatever the organism studied; row order is not kept.

Column: 41467_2024_48195_MOESM11_ESM.xlsx-Wilcoxon_signed-ranks_test-Protein
Genes (56): ADA, ARTN, AXIN1, CCL11, CCL19, CCL20, CCL23, CCL25, CCL28, CCL3, CCL4, CD244, CD40, CD5, CD6, CD8A, CDCP1, CST5, CX3CL1, CXCL1, CXCL10, CXCL11, CXCL5, CXCL6, CXCL8, CXCL9, DNER, GDNF, HGF, IL10, IL13, IL18, IL2, IL33, IL4, IL5, IL6, IL7, KITLG, LIF, LTA, NRTN, OSM, SIRT2, SLAMF1, STAMBP, SULT1A1, TNF, TNFRSF11B, TNFRSF9, TNFSF10, TNFSF11, TNFSF12, TNFSF14, TSLP, VEGFA

Column: 41467_2024_48195_MOESM11_ESM.xlsx-Inflammatory_markers-Inflammatory_markers_included_in_the_Olink_statistical_analyses
Genes (77): ADA, ARTN, AXIN1, CCL11, CCL13, CCL19, CCL2, CCL20, CCL23, CCL25, CCL28, CCL3, CCL4, CCL7, CCL8, CD244, CD274, CD40, CD5, CD6, CD8A, CDCP1, CSF1, CST5, CX3CL1, CXCL1, CXCL10, CXCL11, CXCL5, CXCL6, CXCL8, CXCL9, DNER, FGF19, GDNF, HGF, IFNG, IL10, IL10RA, IL10RB, IL12B, IL13, IL17A, IL17C, IL18, IL2, IL20RA, IL2RB, IL33, IL4, IL5, IL6, IL7, KITLG, LIF, LIFR, LTA, MMP10, NGF, NRTN, NTF3, OSM, S100A12, SIRT2, SLAMF1, STAMBP, SULT1A1, TGFA, TNF, TNFRSF11B, TNFRSF9, TNFSF10, TNFSF11, TNFSF12, TNFSF14, TSLP, VEGFA

Column: 41467_2024_48195_MOESM17_ESM.xlsx-Figure_1E-Source_data_Figure_1E_-_DEG_in_NK_cluster_in_SMA_baseline_versus_Control
Genes (2452): A2M, A4GALT, AAAS, AAK1, AASS, AATF, ABCB1, ABCD1, ABCF1, ABCF3, ABHD13, ABHD17A, ABHD17C, ABHD2, ABHD3, ABHD4, ABHD6, ABI1, ABL1, ABLIM1, ABR, ACACA, ACAD9, ACADM, ACADS, ACAP2, ACBD3, ACBD5, ACBD6, ACCS, ACD, ACIN1, ACOT13, ACSF2, ACSL1, ACSL3, ACSM3, ACSS2, ACTA2, ACTL10, ACTN1, ACTN4, ACTR2, ACYP2, ADAM10, ADAM9, ADAMTS13, ADAMTS17, ADAMTS6, ADAP2, ADARB2, ADCK1, ADCY9, ADGRE5, ADGRF3, ADGRG5, ADK, ADNP, AEBP2, AEN, AFF1, AFF3, AFG2A, AFMID, AGA, AGFG1, AGO3, AGO4, AGTPBP1, AGTRAP, AHCYL2, AHI1, AHNAK, AIRIM, AJM1, AKAP1, AKAP13, AKNA, AKT1S1, AKT3, ALDH1B1, ALDOC, ALG1, ALG13, ALG14, ALG1L2, ALKAL2, ALKBH2, ALKBH7, ALMS1, ALPK1, AMBRA1, AMER1, AMIGO1, AMIGO2, AMOT, AMPH, AMT, ANKDD1A, ANKEF1, ANKHD1, ANKIB1, ANKMY1, ANKMY2, ANKRD10, ANKRD11, ANKRD16, ANKRD17, ANKRD31, ANKRD36, ANKRD37, ANKRD44, ANKRD54, ANKS1A, ANO8, ANP32B, ANTKMT, ANXA6, AOAH, AP1S1, AP2B1, AP3B1, APBA2, APBB1IP, APC, APLF, APOLD1, ARAP2, ARB2A, ARFGAP1, ARFGAP3, ARFGEF1, ARFGEF2, ARHGAP10, ARHGAP11B, ARHGAP12, ARHGAP15, ARHGAP25, ARHGAP26, ARHGAP27, ARHGAP30, ARHGAP44, ARHGAP45, ARHGEF1, ARHGEF26, ARHGEF3, ARHGEF6, ARHGEF7, ARID1B, ARID2, ARID4B, ARIH1, ARIH2, ARL15, ARL4C, ARL5B, ARMC8, ARMH2, ARPC5L, ARRB1, ARSA, ARV1, ASAH2B, ASAP1, ASB13, ASB2, ASB7, ASCC3, ASH1L, ASPHD1, ASTL, ASXL1, ASXL2, ATAD2B, ATAD3A, ATAT1, ATE1, ATF6, ATF7, ATF7IP, ATF7IP2, ATG7, ATL1, ATM, ATP10A, ATP11B, ATP2A3, ATP2B1, ATP2B4, ATP2C1, ATP6V0E2, ATP8A1, ATP8B4, ATP9B, ATPAF2, ATRIP, ATXN1, ATXN2, ATXN7L1, ATXN7L3B, AUH, AUTS2, AVL9, AXIN2, B4GALT1, BABAM2, BACH2, BAG1, BAIAP2, BAIAP2L2, BAK1, BAZ1B, BAZ2B, BBC3, BBS9, BCAS3, BCKDHB, BCL11B, BCL2, BCL3, BCL7C, BCORL1, BCR, BEAN1, BET1L, BICRAL, BIRC3, BIRC6, BLTP1, BMP8A, BMPR2, BNIP1, BOD1L1, BOP1, BPTF, BRAF, BRCA1, BRD1, BRD10, BRD4, BRD7, BRI3, BRSK1, BRWD1, BRWD3, BTAF1, BTBD1, BTBD10, BTBD3, BTBD7, BTBD9, BTD, BTG1, BTN3A1, BTRC, BUB1B, C10orf143, C11orf24, C12orf43, C12orf60, C18orf21, C19orf47, C1GALT1, C1S, C1orf159, C1orf21, C1orf216, C2CD5, C2orf92, C3orf62, C5orf15, C5orf34, C8orf88, CA1, CA13, CA5B, CAB39, CACNA1A, CACNA1C, CACNB4, CAMK1D, CAMK2D, CAMKMT, CANT1, CAPN3, CAPN7, CAPZB, CARD11, CASK, CASP7, CASP8, CAST, CATSPER1, CATSPERE, CBL, CBLB, CBX3, CCDC136, CCDC142, CCDC144A, CCDC15, CCDC180, CCDC3, CCDC66, CCDC7, CCDC71, CCDC88C, CCDC91, CCM2, CCND3, CCNDBP1, CCNE2, CCNH, CCNI, CCNY, CCR2, CCR5, CCSER2, CD226, CD247, CD300C, CD33, CD38, CD3E, CD40LG, CD44, CD46, CD52, CD53, CD55, CD81, CD83, CD8A, CD96, CD99, CDC25B, CDC27, CDC42SE2, CDCP1, CDHR1, CDHR2, CDK13, CDK16, CDK17, CDK19, CDK3, CDK5RAP2, CDK6, CDK8, CDKAL1, CDKN1B, CDR2, CDV3, CDYL2, CEBPD, CEBPZOS, CELF2, CEMIP2, CENPC, CENPI, CENPS, CENPU, CEP192, CEP350, CEP57, CEP85, CEP85L, CEP95, CEP97, CERS6, CFAP44, CFAP92, CFD, CFH, CHAC2, CHAF1B, CHCHD10, CHCHD3, CHD1L, CHD2, CHD3, CHD6, CHD8, CHD9, CHFR, CHI3L2, CHIC2, CHID1, CHML, CHN1, CHODL, CHPT1, CHRM5, CHRNE, CHST11, CIPC, CISH, CLASP1, CLASP2, CLDN12, CLDND1, CLEC16A, CLEC2D, CLEC4A, CLINT1, CLNS1A, CLP1, CMC1, CMIP, CNOT1, CNOT2, CNOT3, CNOT4, CNOT6L, CNR2, CNTRL, CNTROB, COBLL1, COCH, COG1, COG5, COG8, COL23A1, COL25A1, COL4A4, COMMD10, COP1, COPA, COPZ2, COTL1, CPNE7, CPQ, CPSF6, CPT1B, CPTP, CRACR2A, CRACR2B, CREBBP, CRLF3, CRY2, CRYBG2, CSDE1, CSGALNACT2, CSNK1G1, CSNK1G2, CSRNP1, CST7, CTBP2, CTCF, CTDSPL2, CTNNAL1, CTNNBIP1, CTNS, CTSB, CTSD, CTU2, CUL1, CUL3, CUX1, CXXC5, CXorf65, CYB5D2, CYB5R5, CYBRD1, CYFIP2, CYP20A1, CYP2E1, CYP2U1, CYRIB, CYSLTR2, CYTH1, CYTH3, DAB1, DAB2, DAGLB, DBF4B, DBR1, DCAF10, DCAF4, DCAF5, DCAF6, DCAF7, DCBLD1, DCLRE1A, DCP2, DDX17, DDX20, DDX39B, DDX47, DECR1, DEF8, DENND1A, DENND1B, DENND2D, DENND4A, DENND4C, DENND6A, DEPDC4, DEPDC7, DERA, DGKD, DHRS12, DHRS3, DHRS4, DHRSX, DIAPH1, DIAPH2, DIP2A, DIP2B, DIPK1A, DISC1, DLEC1, DLG1, DLGAP1, DNAAF5, DNAH17, DNAI4, DNAJA4, DNAJB14, DNAJB4, DNAJC1, DNAJC21, DNAJC27, DNAL1, DNLZ, DNM2, DNM3, DNMT1, DOCK10, DOCK11, DOCK2, DOCK8, DOCK9, DOLPP1, DPH1, DPP10, DPPA4, DPYD, DTD1, DTNB, DTNBP1, DUS1L, DUS3L, DUSP14, DUSP18, DUSP2, DUSP28, DUSP3, DUSP4, DVL2, DYM, DYNC1LI2, DYNC2I2, DYNLT1, DYNLT3, DYRK1A, DYRK2, E2F6, ECHDC1, EDARADD, EDDM13, EDEM3, EEA1, EEF1AKMT4, EEF1B2, EEPD1, EFCAB10, EFCAB5, EFCAB7, EFHD2, EFL1, EFNA4, EFNB1, EGFL8, EHBP1, EHMT1, EIF3B, EIF3C, EIF4G3, ELF1, ELF2, ELMO1, ELOVL5, ELP4, EMB, EML4, ENAH, ENTREP3, EP300, EPAS1, EPB41, EPB41L2, EPC1, EPC2, EPCIP, EPDR1, EPHA1, EPHA4, EPHX1, EPM2A, EPOR, EPS15, EPS8, ERAL1, ERBIN, ERC1, ERCC4, ERCC5, ERGIC1, ERGIC3, ERI2, ERMP1, ERN1, ERO1B, ESCO1, ESYT2, ETFBKMT, ETS1, ETV6, EVA1C, EXD2, EXO5, EXOC2, EXOC4, EXOC6, EXOC6B, EXOSC4, EXT1, EXTL3, EYA3, F12, F2RL2, FAAH, FAAP100, FAF1, FAF2, FAIM, FAM107B, FAM117A, FAM117B, FAM120B, FAM131A, FAM13B, FAM156A, FAM161B, FAM194C, FAM222B, FAM229B, FAM3C, FAM89A, FAM89B, FANCB, FANCE, FARP1, FARS2, FASTKD5, FBXL14, FBXL17, FBXL19, FBXL20, FBXO10, FBXO11, FBXO2, FBXO34, FBXO48, FBXW11, FBXW4, FBXW7, FBXW8, FBXW9, FCHSD1, FCHSD2, FCRL6, FDXACB1, FEM1A, FER, FGD3, FGFBP3, FGL2, FHIP1B, FHIT, FHOD1, FICD, FITM2, FIZ1, FKBP14, FLI1, FLNA, FLOT2, FMNL1, FMO5, FNBP1, FNDC3A, FNDC3B, FOCAD, FOXJ3, FOXN3, FOXO1, FOXO3, FOXP4, FRS2, FRYL, FSD1L, FTO, FUT8, FUZ, FYB1, FYN, G6PC3, GAB1, GADD45A, GALE, GALNS, GALNT1, GALNT10, GALNT12, GAR1, GAS7, GATAD2A, GATC, GBF1, GBP5, GCA, GCSH, GDPD5, GEN1, GFOD1, GFOD2, GGACT, GGPS1, GHRL, GIGYF1, GIGYF2, GINS4, GIPR, GLA, GLCCI1, GLG1, GLIS3, GLRX5, GLS, GLT1D1, GLYCTK, GMDS, GNAI2, GNAQ, GNAS, GNG2, GNGT2, GNPTAB, GNRH1, GOLGA4, GOLGA6L9, GOLGA8A, GOLGA8M, GOLGA8N, GOLGB1, GON4L, GON7, GOPC, GP6, GPATCH3, GPATCH8, GPBP1L1, GPCPD1, GPHN, GPM6B, GPR137, GPR171, GPR174, GPR183, GPR55, GPR68, GPR82, GPRIN3, GRAMD1A, GRAP, GRB2, GRINA, GRK2, GRK6, GRPEL2, GSAP, GSDMB, GSK3B, GSTK1, GSTM4, GSTP1, GSTZ1, GTF2F2, GTF2H4, GTF2IRD2B, GTPBP6, GUF1, GYPC, GYS1, GZF1, GZMM, H1-10, H1-2, H1-3, H1-4, H1-5, H2AC6, H2BC15, H2BC5, H3C6, H4C11, H4C5, HACD1, HBS1L, HCLS1, HCN2, HDAC11, HDAC8, HDAC9, HDX, HEATR5B, HEATR9, HECA, HECTD1, HECTD4, HECW2, HELB, HELZ, HELZ2, HEMGN, HERC1, HERC2, HERC3, HERC4, HEXIM2, HHEX, HIBCH, HIC1, HIC2, HINFP, HIP1, HIPK2, HIPK3, HIVEP1, HIVEP2, HIVEP3, HK1, HLA-B, HLA-DQA1, HLCS, HMOX2, HNRNPAB, HNRNPD, HNRNPDL, HNRNPL, HNRNPUL1, HOMER1, HOOK3, HOXB3, HPCAL1, HPGD, HS1BP3, HS6ST1, HSD11B1L, HSD17B1, HSH2D, HSP90AA1, HSP90AB1, HSP90B1, HSPA4, HSPD1, HTATSF1, HUWE1, HYAL2, HYPK, IBA57, ICE1, ICMT, ID2, IDH1, IFI27L1, IFNAR2, IFT122, IFT140, IFTAP, IGF1R, IGF2R, IGFBP7, IKZF1, IKZF2, IKZF3, IL11RA, IL12RB2, IL18R1, IL1R1, IL1RAP, IL20RB, IL26, IL32, ILKAP, ILRUN, IMMP2L, IMPDH1, IMPG2, INAFM1, ING2, INPP4A, INPP4B, INPP5A, INTS14, INTS5, INVS, IPCEF1, IPO13, IPO4, IPPK, IQCB1, IQCH, IQCN, IQGAP1, IQGAP2, IQSEC1, IRAG2, IRF1, IRGM, ISG20L2, IST1, ITCH, ITFG1, ITGA4, ITGAL, ITGAM, ITGAX, ITGB1, ITGB5, ITK, ITPKC, ITPR2, JAK1, JAK2, JAKMIP2, JARID2, JAZF1, JMJD1C, JUND, KANK1, KANSL1, KANSL1L, KAT2B, KAT6A, KAT6B, KATNB1, KBTBD6, KCMF1, KCNAB2, KCNK12, KCNQ5, KCTD2, KCTD21, KDM2A, KDM3B, KDM4C, KDM5D, KDM6A, KDM6B, KDM7A, KHDRBS1, KHDRBS2, KIAA0319L, KIAA1549, KICS2, KIF11, KIF2A, KIF9, KIFAP3, KLF12, KLF13, KLF2, KLHDC4, KLHL17, KLHL21, KLHL29, KLHL5, KLRC3, KLRC4, KMT2A, KMT2C, KMT5C, KPNA1, KPNA4, KRIT1, L3MBTL1, L3MBTL4, LACTB2, LAIR2, LAMP1, LARP4B, LBR, LCORL, LCP1, LCP2, LDB2, LDLRAD4, LEAP2, LENG9, LEPR, LEPROTL1, LGALS3BP, LGR6, LHFPL4, LIG4, LILRB1, LIN52, LIN7B, LIN7C, LINGO2, LIPC, LLGL2, LMAN2L, LMNA, LNPEP, LONRF3, LPCAT2, LPGAT1, LPP, LRATD2, LRBA, LRCH1, LRCH3, LRIG1, LRP12, LRP2BP, LRRC14, LRRC24, LRRC42, LRRC45, LRRC8B, LRRC8C, LRRC8D, LRRCC1, LRRFIP1, LRRFIP2, LRTOMT, LSM11, LSM14A, LUC7L2, LUC7L3, LYN, LYPLA1, LYRM9, LYST, LZTR1, LZTS2, MACF1, MACROD2, MACROH2A2, MAD2L1BP, MAGED1, MAGI2, MALT1, MAML2, MAML3, MAN1A2, MAP1LC3A, MAP2K2, MAP2K4, MAP2K6, MAP3K2, MAP3K20, MAP3K3, MAP3K4, MAP3K5, MAP3K9, MAP4, MAP4K2, MAP4K4, MAP4K5, MAP7, MAPDA, MAPK14, MAPK8, MAPKAP1, MARK3, MAST4, MAX, MAZ, MB21D2, MBD2, MBD5, MBLAC2, MBNL1, MBNL2, MBP, MBTD1, MC1R, MCAT, MCF2L2, MCM9, MCOLN2, MCPH1, MCRIP2, MCTP2, MDFIC, MDN1, MEAK7, MED13, MED13L, MED15, MED20, MED22, MEF2A, MEGF8, MEIKIN, MEIS1, METRNL, METTL1, METTL15, METTL16, METTL17, METTL24, MGA, MGAT4A, MGAT5, MIA2, MIB1, MICA, MICB, MICU1, MICU2, MIER1, MINDY3, MISFA, MISO1, MKI67, MKKS, MKLN1, MKS1, MLLT10, MLLT3, MLLT6, MLST8, MNAT1, MOGS, MON2, MORC3, MORN3, MORN4, MOSMO, MOSPD2, MPND, MPP7, MRPL1, MRPS10, MRPS2, MSH3, MSI2, MSL2, MSN, MSRA, MT-ATP8, MT-CYB, MT-ND3, MT-ND4L, MTAP, MTCL1, MTCL2, MTMR1, MTMR3, MTOR, MTPAP, MTRF1L, MTX3, MXD3, MXD4, MYBBP1A, MYBL1, MYCBP2, MYD88, MYH10, MYH9, MYLK4, MYO1F, MYO9A, MYO9B, MYOM1, MYOM2, MYRIP, MZB1, MZT2B, N4BP1, N4BP3, NAA38, NAA80, NACA, NAGS, NAP1L2, NAP1L3, NAP1L4, NARF, NASP, NAXD, NBAS, NBL1, NBPF1, NBPF10, NBPF14, NBPF9, NCALD, NCAM1, NCF4, NCK1, NCK2, NCOA1, NCOA2, NCOA3, NCOA7, NCR1, NDFIP1, NDFIP2, NDUFAF6, NDUFS1, NDUFV1, NDUFV2, NECAB3, NECTIN3, NEDD9, NEFH, NEK7, NEK8, NEU3, NFAT5, NFATC2, NFATC3, NFE2L2, NFIC, NFKB1, NFX1, NFYA, NGLY1, NHSL2, NIN, NIPBL, NKRF, NLRC3, NLRC5, NLRP1, NLRP3, NLRP7, NLRX1, NME2, NMNAT1, NMT1, NMT2, NOCT, NOD2, NOL4L, NOP16, NOP58, NOP9, NOTCH2NLA, NPC1, NPEPPS, NPIPB5, NPL, NPR2, NPTXR, NQO1, NR1H3, NR2C2, NR2F6, NR3C1, NR4A2, NRBP1, NRBP2, NRF1, NSG1, NSMCE2, NSMF, NT5C2, NT5C3A, NT5C3B, NT5E, NT5M, NUB1, NUBPL, NUDT13, NUDT6, NUGGC, NUMA1, NUMB, NUP210L, NUP54, NUP98, NXT2, OAS1, OCLN, OFD1, OGA, OGDH, OGFRL1, OGT, OLA1, OLFM2, OPA1, OPTN, ORC2, ORMDL3, OSBPL1A, OSBPL3, OSBPL5, OSBPL7, OSBPL8, OSBPL9, OSCP1, OTULIN, OXNAD1, OXR1, P2RY8, PAAF1, PABIR2, PACS1, PAFAH1B1, PAIP2, PAK2, PAK4, PALLD, PAM, PAN3, PANK1, PAQR8, PARD3B, PARD6A, PARN, PARP15, PARP8, PARPBP, PARS2, PATJ, PATZ1, PAWR, PAXBP1, PAXIP1, PBRM1, PBX1, PBX3, PBX4, PCCA, PCED1B, PCGF5, PCM1, PCMTD1, PCNX1, PCNX2, PCNX4, PCP2, PCTP, PDCD10, PDCD2, PDCD4, PDCD6IP, PDCD7, PDE12, PDE3B, PDE4D, PDE7A, PDGFD, PDHX, PDIA3, PDK3, PDS5A, PDS5B, PDSS2, PDXDC1, PDZD8, PEAK1, PEBP1, PEMT, PES1, PEX7, PFKFB2, PGAP2, PGBD1, PGCKA1, PGD, PGGHG, PGP, PGRMC1, PGRMC2, PHACTR2, PHACTR4, PHAX, PHC3, PHF21A, PHKG1, PHLDB3, PHLPP1, PHTF2, PHYH, PHYKPL, PI4KA, PIAS1, PIAS3, PIBF1, PICALM, PIGA, PIGL, PIGM, PIGO, PIGW, PIK3AP1, PIK3C2A, PIK3C3, PIK3CD, PIK3R1, PIK3R2, PIK3R5, PIKFYVE, PILRA, PIM2, PIP4K2A, PITPNA, PITPNB, PITPNC1, PITPNM1, PIWIL4, PJA1, PJA2, PJVK, PKIA, PKN1, PKN2, PLA2G15, PLA2G4B, PLA2G6, PLAA, PLAAT3, PLAC8L1, PLAGL1, PLAGL2, PLAT, PLCB1, PLCB4, PLCG2, PLCL2, PLD6, PLEKHA2, PLEKHA5, PLEKHA7, PLEKHG6, PLEKHO1, PLGLB1, PLOD1, PLSCR3, PLXDC1, PM20D2, PNMA1, PNPLA4, PNRC1, POGLUT2, POGLUT3, POGZ, POLD1, POLE, POLE2, POLI, POLR1D, POLR3E, POLR3G, POM121C, POMGNT2, POP1, POU5F2, PP2D1, PPAT, PPFIBP1, PPFIBP2, PPIA, PPIF, PPIL2, PPIP5K1, PPIP5K2, PPL, PPM1N, PPP1R12A, PPP1R14B, PPP1R16B, PPP1R21, PPP1R35, PPP1R37, PPP1R3B, PPP1R3D, PPP1R9A, PPP2R2B, PPP2R2D, PPP2R5A, PPP2R5C, PPP3CB, PPP3CC, PPP3R1, PPP4R3B, PPP6R1, PPP6R2, PPP6R3, PPWD1, PRADC1, PRC1, PRDM11, PRDX6, PRELID3B, PREP, PREX1, PRICKLE3, PRKACB, PRKCB, PRKCH, PRKCQ, PRKG1, PRKG2, PRKRIP1, PRKX, PRMT2, PRMT5, PRP4K, PRPF18, PRR14L, PRR5, PRRC2B, PRRT3, PRXL2A, PRXL2B, PSIP1, PSMA6, PSMB7, PSMB9, PSMC3IP, PSMD1, PSMD10, PSME4, PSPC1, PTAFR, PTBP2, PTBP3, PTCD2, PTEN, PTGDR, PTGER4, PTGES3, PTK2B, PTK7, PTP4A2, PTP4A3, PTPDC1, PTPN12, PTPN2, PTPRA, PTPRC, PTPRJ, PTRHD1, PTS, PUM1, PUM2, PURA, PVR, PVRIG, PYCR3, PYHIN1, QKI, QSOX2, QTMAN, R3HCC1L, R3HDM1, R3HDM2, RAB10, RAB27B, RAB2A, RAB32, RAB38, RAB3D, RAB3GAP2, RAB40B, RAB7A, RAB8B, RAB9B, RABEP1, RABGAP1, RABGAP1L, RABGEF1, RABL2B, RABL6, RAC2, RAD23B, RAD51B, RAI14, RALGAPA1, RALGAPA2, RALGPS2, RALY, RANBP2, RANBP9, RAP1A, RAP1GAP2, RAP1GDS1, RAP2C, RAPGEF1, RAPGEF6, RASA1, RASA2, RASA3, RASAL3, RASGRP1, RASGRP3, RASSF3, RB1, RBBP6, RBBP8, RBL1, RBL2, RBM23, RBM25, RBM26, RBM33, RBMS1, RBMS2, RBMX, RBP5, RBPMS, RC3H1, RCAN1, RCBTB1, RCOR3, RCSD1, RDM1, REDIC1, REEP3, REEP4, REEP6, RELCH, REPS1, RERE, RESF1, RETREG3, RETSAT, REXO5, RFFL, RFK, RFTN1, RFX3, RFX7, RGPD8, RHEBL1, RHNO1, RHOA, RHOBTB1, RHOU, RIC1, RIC3, RICTOR, RILP, RILPL2, RIMOC1, RIN3, RIOK3, RIPK1, RIPK3, RIPOR2, RLF, RLN1, RNASE6, RNASEH2A, RNF111, RNF115, RNF125, RNF144B, RNF145, RNF168, RNF19A, RNF213, RNF216, RNF38, RNGTT, RNLS, ROBO3, ROCK1, ROCK2, RORA, RPAP1, RPAP2, RPH3AL, RPL21, RPL27A, RPL29, RPL30, RPL39L, RPL5, RPL7A, RPP40, RPRD2, RPS10, RPS10-NUDT3, RPS21, RPS26, RPS6KA3, RPS6KA5, RPS6KC1, RPTOR, RPUSD1, RRAS2, RRP1B, RSKR, RSRC1, RSRP1, RTKN, RTL6, RTL8C, RUFY1, RUNX1, RUNX2, RUNX3, RUVBL2, RYK, RYR3, S100A10, S100PBP, S100Z, S1PR2, SAAL1, SACM1L, SAMD3, SAMTOR, SARNP, SARS2, SASH3, SBF2, SCAPER, SCARF1, SCFD2, SCIMP, SCLT1, SCLY, SCMH1, SCML4, SCRN2, SDCCAG8, SDK1, SEC14L2, SEC24B, SECISBP2, SECISBP2L, SEL1L3, SELENOH, SELENON, SEMA4D, SEMA4F, SENP3, SENP5, SENP6, SENP7, SEPTIN6, SERAC1, SERBP1, SERF1B, SERGEF, SERPINH1, SESN1, SESN2, SETD1A, SETD2, SETD3, SETD5, SETX, SF3B1, SF3B3, SFI1, SFMBT2, SFPQ, SFR1, SFSWAP, SFXN2, SFXN5, SGK1, SGK3, SGMS1, SH2D1B, SH2D3C, SH3BP5L, SH3KBP1, SH3PXD2A, SHF, SHLD2, SHLD3, SIAE, SIDT1, SIGMAR1, SIK2, SIK3, SINHCAF, SIPA1, SIPA1L1, SIPA1L3, SKAP1, SKAP2, SLAMF1, SLAMF6, SLC12A1, SLC12A9, SLC15A2, SLC16A11, SLC16A4, SLC16A5, SLC19A1, SLC1A4, SLC20A1, SLC24A1, SLC25A12, SLC25A13, SLC25A16, SLC25A19, SLC25A20, SLC25A35, SLC25A36, SLC25A4, SLC26A11, SLC27A2, SLC31A2, SLC35A2, SLC35D4, SLC35E2B, SLC35F2, SLC35G1, SLC37A4, SLC38A1, SLC38A2, SLC38A4, SLC38A7, SLC39A10, SLC39A11, SLC39A14, SLC39A6, SLC41A1, SLC43A2, SLC4A4, SLC4A5, SLC5A2, SLC5A6, SLC67A1, SLC7A5, SLC9A9, SLC9B1, SLCO3A1, SLFN11, SLFN12L, SLFN5, SLITRK5, SLMAP, SLX1A, SLX4, SMAD1, SMAD2, SMAD4, SMAP1, SMAP2, SMARCA2, SMARCAD1, SMARCB1, SMARCC1, SMCHD1, SMG6, SMG7, SMG9, SMIM13, SMIM18, SMIM3, SMN2, SMUG1, SMURF1, SMURF2, SMYD3, SMYD4, SMYD5, SNAP47, SND1, SNED1, SNRK, SNRNP200, SNTA1, SNTB1, SNTB2, SNX10, SNX14, SNX16, SNX2, SNX24, SNX29, SNX8, SOCS2, SOCS3, SOCS5, SORBS3, SORT1, SOS1, SOS2, SP100, SP140L, SP3, SPACA9, SPATA13, SPATA24, SPATS2, SPCS3, SPDL1, SPDYE16, SPDYE6, SPECC1L, SPEN, SPG11, SPIDR, SPIN4, SPNS3, SPPL2A, SPPL3, SPRED1, SPRY2, SPRYD4, SPSB2, SPTAN1, SPTLC1, SPTLC2, SPTLC3, SPTSSA, SQSTM1, SRBD1, SRC, SREBF2, SRM, SRPK1, SRPK2, SRSF12, SS18, SSBP2, SSBP4, SSH2, SSNA1, ST3GAL3, ST6GAL1, ST7, ST8SIA1, ST8SIA4, STAG1, STAG2, STAG3, STARD9, STAT4, STAT5B, STAU1, STAU2, STEEP1, STIL, STIM1, STK10, STK11IP, STK16, STK17A, STK17B, STK24, STK38, STK39, STK4, STPG2, STPG4, STRBP, STT3B, STX12, STX17, STX8, STXBP1, STXBP5, STYK1, SUCLG2, SUGCT, SULF2, SULT1A3, SUMF1, SUMO4, SUN2, SUPT3H, SUV39H1, SVIL, SWSAP1, SYCE2, SYCP3, SYK, SYNC, SYNE1, SYNE2, SYNE3, SYNRG, SYTL2, SYTL3, TAC4, TACC1, TACR1, TADA1, TAF1, TAF10, TAF15, TAF1A, TAF1C, TAF4B, TAF5, TAF5L, TAF6L, TAF9B, TAGLN, TANC2, TAOK3, TAPBP, TARBP2, TARS2, TAS2R14, TASOR, TASOR2, TASP1, TAX1BP3, TBC1D1, TBC1D12, TBC1D13, TBC1D19, TBC1D2, TBC1D22A, TBC1D2B, TBC1D5, TBC1D8, TBCD, TBCE, TBCK, TBK1, TBL1XR1, TC2N, TCAF1, TCAF2, TCEAL1, TCF12, TCF19, TCF7L2, TCHP, TCP11L1, TCTN1, TEC, TENT2, TES, TET2, TET3, TEX9, TFCP2, TFDP2, TFE3, TGFB1, TGFBR1, TGFBR2, TGFBR3, TGIF1, THADA, THAP8, THNSL2, THOC3, THOC6, THOP1, TICAM1, TIE1, TIGD1, TIGD7, TJP2, TLDC2, TLE1, TLE5, TLK1, TLK2, TM7SF3, TM9SF2, TM9SF3, TMBIM1, TMC8, TMCC1, TMCO6, TMED5, TMED8, TMED9, TMEM102, TMEM116, TMEM120A, TMEM121, TMEM131, TMEM131L, TMEM143, TMEM150A, TMEM168, TMEM170B, TMEM181, TMEM185B, TMEM186, TMEM191C, TMEM201, TMEM265, TMEM273, TMEM38A, TMEM44, TMEM60, TMEM64, TMEM65, TMEM67, TMEM69, TMEM86B, TMEM97, TMOD3, TMPO, TMPRSS9, TMSB15B, TNFRSF9, TNFSF9, TNIK, TNK1, TNKS, TNKS2, TNRC18, TNRC6A, TNRC6B, TNRC6C, TOM1L1, TOP1, TOR2A, TOX, TP53I11, TP53INP1, TPCN2, TPD52, TPK1, TPM2, TPM3, TPP2, TPRG1, TRA2A, TRABD, TRADD, TRAF4, TRAF5, TRAK1, TRAK2, TRANK1, TRAPPC10, TRAPPC12, TRAPPC14, TRAPPC2B, TRAPPC2L, TRAPPC9, TRERF1, TRIM33, TRIO, TRIP12, TRIQK, TRMT11, TRPC4AP, TRPM7, TRRAP, TRUB2, TSC22D1, TSEN54, TSNAX, TSPAN17, TSPAN18, TSPAN32, TSPAN33, TSPAN4, TSPAN5, TTBK2, TTC1, TTC13, TTC17, TTC39B, TTC39C, TTL, TTLL10, TUBG1, TUBGCP5, TUT4, TUT7, TWF2, TXK, TXNL4A, TXNL4B, TYW2, U2AF1, U2SURP, UAP1L1, UBA2, UBA3, UBAC2, UBASH3B, UBE2E3, UBE2H, UBE2K, UBE2M, UBE2Q2, UBE2R2, UBE3A, UBE3C, UBE4B, UBQLN2, UBR1, UBR2, UBR3, UBR4, UBTF, UBXN11, UGGT2, UHRF1, UHRF2, UIMC1, UMAD1, UNG, UPRT, URB2, URI1, USE1, USP12, USP15, USP22, USP24, USP25, USP27X, USP28, USP3, USP30, USP31, USP33, USP34, USP35, USP40, USP47, USP48, USP49, USP7, USPL1, UST, UTP15, UTRN, UTS2, UTY, UVRAG, VAV3, VEGFB, VIM, VOPP1, VPS13B, VPS13C, VPS13D, VPS18, VPS41, VPS54, VPS8, VRK2, VSIG10, VTI1A, VWA5A, VWA8, WAC, WAPL, WARS1, WASF1, WASHC2C, WBP2NL, WDFY1, WDHD1, WDPCP, WDR24, WDR33, WDR37, WDR70, WDR86, WDR91, WHAMM, WIPF1, WIZ, WNK1, WNT5B, WRAP53, WRN, WSB1, WWC2, WWOX, WWP1, WWP2, XKR6, XPC, XPO4, XPO6, XPR1, XRN1, XYLT1, YARS1, YES1, YPEL1, YPEL5, YTHDF3, YY1, YY2, ZBTB1, ZBTB16, ZBTB20, ZBTB35, ZBTB39, ZBTB42, ZBTB6, ZBTB8A, ZC3H10, ZC3H12A, ZC3HAV1, ZCCHC18, ZCCHC24, ZCCHC7, ZDBF2, ZDHHC14, ZDHHC20, ZDHHC9, ZEB1, ZEB2, ZER1, ZFAND3, ZFAND6, ZFHX3, ZFP1, ZFP3, ZFP36L2, ZFP37, ZFP41, ZFPL1, ZFPM1, ZFR, ZFX, ZFYVE16, ZHX2, ZHX3, ZMAT4, ZMYM2, ZMYM4, ZMYM6, ZMYND10, ZMYND11, ZMYND19, ZMYND8, ZNF117, ZNF132, ZNF133, ZNF135, ZNF140, ZNF141, ZNF154, ZNF160, ZNF182, ZNF19, ZNF217, ZNF221, ZNF222, ZNF223, ZNF230, ZNF234, ZNF236, ZNF254, ZNF257, ZNF280B, ZNF292, ZNF300, ZNF319, ZNF324, ZNF33A, ZNF34, ZNF367, ZNF394, ZNF395, ZNF407, ZNF408, ZNF416, ZNF418, ZNF428, ZNF432, ZNF442, ZNF443, ZNF451, ZNF461, ZNF469, ZNF483, ZNF492, ZNF501, ZNF502, ZNF506, ZNF526, ZNF530, ZNF547, ZNF552, ZNF554, ZNF555, ZNF558, ZNF561, ZNF565, ZNF57, ZNF576, ZNF593, ZNF597, ZNF600, ZNF607, ZNF609, ZNF611, ZNF613, ZNF616, ZNF638, ZNF652, ZNF654, ZNF66, ZNF664, ZNF667, ZNF668, ZNF682, ZNF687, ZNF696, ZNF706, ZNF707, ZNF71, ZNF714, ZNF717, ZNF718, ZNF721, ZNF726, ZNF727, ZNF749, ZNF763, ZNF77, ZNF773, ZNF777, ZNF793, ZNF799, ZNF800, ZNF813, ZNF827, ZNF83, ZNF831, ZNF837, ZNF843, ZNF862, ZNF92, ZNF93, ZNRF2, ZSCAN12, ZSCAN25, ZSWIM6, ZWILCH, ZXDA

Column: 41467_2024_48195_MOESM17_ESM.xlsx-Supplementary_Figure_8A-Unnamed_1
Genes (200): ACTB, ANKRD12, ANXA2, ARHGAP15, ARID4B, ATP5F1E, ATP5IF1, ATP5MJ, ATP5MK, ATP6V0E1, ATXN1, B2M, BCL11B, BCL2, C11orf58, CALM2, CAP1, CAST, CBLB, CCL4, CCL5, CCSER2, CD27, CD3D, CD48, CD63, CD69, CD7, CD74, CD81, CD8A, CD8B, CDC42SE1, CHCHD2, CIB1, CKLF, CLEC2B, CMC1, CNBP, CNOT6L, COTL1, COX6A1, COX7A2, CST7, CTSW, CXCR4, DBI, DDX24, DDX5, DOCK10, DUSP2, EEF1B2, EIF1, EIF4A2, ELF1, EMP3, EZR, FNBP1, FOXP1, FTH1, FUS, FXYD5, FYB1, FYN, GABARAP, GIMAP4, GIMAP5, GIMAP7, GMFG, GNLY, GSTP1, GZMK, GZMM, H3-3B, HLA-A, HLA-DPA1, HLA-DPB1, HLA-DRB1, HMGN2, HNRNPK, HNRNPU, HOPX, IFITM2, IKZF3, IL7R, ISG20, ITGA4, ITGB1, ITGB2, JUNB, KANSL1, KLF6, KLRB1, KLRC1, KLRD1, KMT2A, LCK, LEPROTL1, LGALS1, LITAF, LTB, MATK, MCUB, MPHOSPH8, MT-ND1, MT2A, NACA, NAP1L1, NCOR2, NDUFA13, NDUFB8, NME2, NOSIP, OAZ1, PARK7, PARP8, PDE3B, PFN1, PLAAT4, PPDPF, PPP2R5C, PRF1, PRKCH, PRMT2, PSMB9, PSME1, PTPRC, PYHIN1, RESF1, RHOH, RIPOR2, RORA, RPL10, RPL13A, RPL14, RPL18, RPL19, RPL23, RPL23A, RPL27A, RPL29, RPL3, RPL31, RPL32, RPL37A, RPL38, RPL5, RPL7, RPL7A, RPL8, RPLP2, RPS10, RPS12, RPS13, RPS17, RPS19, RPS20, RPS23, RPS24, RPS26, RPS27A, RPS27L, RPS29, RPS3, RPS3A, RPS4Y1, RPS5, RPS9, RPSA, S100A10, S100A11, S100A4, SAP18, SARAF, SCAF11, SEPTIN6, SF1, SH3KBP1, SKP1, SMCHD1, SNRPD2, SPCS1, SRGN, SRP14, SRSF3, SRSF7, STK17A, STK4, SUB1, SUMO2, TMA7, TMEM59, TMSB4X, TPT1, TSC22D3, UBE2D3, UQCR10, UQCRB, VAMP2, WIPF1
